Paper: PMC5447952
Gene lists read by software from the paper's tables and supplementary files (Rummagene). Names were converted to human gene symbols, whatever the organism studied; row order is not kept.

Column: cancers-09-00042.nxml--Gene
Caption: pancreatic (more than 90%), colorectal and lung cancers [13] as well as leukemias [14] (**Table 1**)  Gene mutation frequency in pancreatic cancerKRASTP53CDKN2ASMAD4BRCA1BRCA2
Genes (6): TP53, CDKN2A, SMAD4, KRAS, BRCA2, BRCA1
